Paper: PMC11791140
Gene lists read by software from the paper's tables and supplementary files (Rummagene). Names were converted to human gene symbols, whatever the organism studied; row order is not kept.

Column: mmc1.docx-3-Gene
Genes (13): WDR89, TMEM163, GXYLT1, MUC16, KMT2C, GNAQ, ANKRD36, VWF, FLG, MTCH2, DLX6, IRS2, SSC5D
